Paper: PMC12783688
Source: Rummagene, which extracts columns of genes from supplementary tables. Genes are given as human symbols even where the study used another organism, and not in the table's order.

Column: CTM2-16-e70588-s001.docx-0-Staining_protocols_1
Genes (5): CR2, IL7R, KIR2DS1, CCR7, NCAM1

Column: CTM2-16-e70588-s001.docx-0-Staining_protocols_4
Genes (5): CD27, CD14, PCSK7, KLRK1, CCR6
